Paper: PMC11855017
Gene lists read by software from the paper's tables and supplementary files (Rummagene). Names were converted to human gene symbols, whatever the organism studied; row order is not kept.

Column: genes-16-00194.nxml-Table_1-Etiological_Pathways
Genes (7): FOXP3 SPP1 CCR3 IL5 IL13 AREG IL4
